Gene lists read by software from the paper's tables and supplementary files (Rummagene). Names were converted to human gene symbols, whatever the organism studied; row order is not kept.

Genes (2278): FAM193B MCTP1 FBXO9 ZNF276 AMT PLCXD2 GPANK1 CASP4 PET100 ZNF496 SLC25A51 BRAF LMNA THBS3 ZNF586 PADI4 FFAR2 TUBB6 MEFV CLASP1 SLC40A1 NLGN3 GAS7 AQP1 ZBED6 SLC18B1 YPEL4 CMTM5 DCAF12 ACSL4 LRRC4 DNAJC25 GEMIN7 APOA2 NEIL1 FUZ MYBL2 WDFY1 CENATAC CCDC146 TIPARP NTNG2 PPP2CB IL1RAP CAMP RAB27A PFKFB3 NAMPT LSP1 CIRSR KIF2C INPP1 SRA1 TARM1 TTC38 GCLM MTMR9 FAM76B FZD5 NUGGC HERC4 SLC7A5 ZSCAN16 ITGAM MAN2A2 TSPAN33 CENPN MPZ TUBA1A CLASRP NUB1 PHF21A GRAMD1A DBNL WEE1 RAB2B SPIDR PLA2G12A FAM53C RRAGD ATP8A1 STAT3 FOXO3B DUSP18 LILRA5 HARS2 LRTOMT TMEM234 DAPP1 MEI1 RSRP1 ENDOD1 ATP7A CHIC2 BORCS8-MEF2B C2CD3 NMI SLC22A16 HBP1 CTNNA1 OAZ2 LCAT CCDC92 TRIM22 PLIN4 SOD2 RNF152 ZC3HAV1L HPGD TRAFD1 TIMM10 CCDC57 TBC1D22B LCP2 SRPK1 CCDC9B NTF4 KLRC4-KLRK1 ATG13 MMD FCGR3A SHLD1 SP110 TMEM50A CD82 DGCR2 TSPAN2 IL40 PARVB MTURN TDRP GATAD2A TLDC2 CSNK1D CPQ FYB1 PLB1 CASP1 PRKAR2B SEC22B IL1R1 NRBF2 TMEM40 SNX10 CFAP92 BIK ARHGAP11A MYO19 TPRG1L IFT122 PRDM8 TBC1D31 SPRTN UBR2 ATXN1 BATF2 ITGAE UPB1 CDC42EP3 VCPKMT SPTA1 XRN1 JUN TEP1 NTSR1 ELF2 LPIN2 ZBTB7B GOLGA1 KLHL2 WDR37 LRRK2 SIRT7 ZKSCAN7 PPP1R12B PGRMC1 CHRNA2 MSC LRRFIP2 SCN1B ZBP1 STPG4 GALNT3 THEM5 RSKR LCN2 HP LAG3 ODAD4 IFNAR1 EPB42 NFAT5 ING4 ESAM CHMP1B C1RL PIM3 GBA2 HIRA PDGFA PTGS1 HCAR3 GGT1 RABGAP1L LATS2 MAN1A1 CYTH2 KCMF1 PTS MBOAT1 RIPK3 LMTK2 STK35 FAAP24 SLC12A9 TMEM185B GLIPR2 TSPAN32 NFKBIZ ARSD UBXN6 PPP1R3B MYOM2 DACH1 TGFA LTBP1 IRAK4 TMEM175 EBLN2 MILR1 ZFYVE28 EZH2 SYNM NCF4 ZDHHC17 CENPE ZFYVE27 TAGLN2 FASLG TMEM92 GOLGA3 RAB3D EHBP1L1 SLCO4C1 NBEAL2 ERGIC1 PSPC1 CASC3 ZFP36L1 ANKRD13A CCDC142 IL10RB RUBCNL SAP30L BMP8A PLAUR SIPA1L2 IKBKG ST3GAL4 PDCD1LG2 KLRC4 ADD1 NFE2L3 IFITM3 SLC51A PPBP IGF2BP2 ACSS2 YY1AP1 BCL2A1 ZFAND3 RGL3 REM2 CREBRF RNF213 MEIS1 TOLLIP GAA DCAF15 R3HCC1L CRADD CTBP2 PSMB9 FZR1 GSDMD ASAP1 FGF2 C6orf47 CD300A MCM10 NSUN7 GPHB5 CIITA TMCC1 GCNT2 RAP2C BAZ2B CCRL2 MAP2K2 NPEPL1 DMAC2L RAP1GAP RNASE2 KLHL21 SLC14A1 VWF SH3TC2 BRCA1 PHF20L1 GMPR FRAT2 RCBTB2 DXO SLC22A5 TOR1A SLK KIFC3 TMEM44 PTAFR PPP3R1 YIPF1 TBXA2R TOP2A BTBD9 PSMF1 H2AC6 RHCE KEL ZDHHC13 LRRFIP1 SLC6A6 TOR1B SNX11 ASPM RAPGEFL1 DNM1 ARAP3 BLTP3B RAF1 BCL3 LDLR SLC2A4 SLC20A1 HCAR2 FCGR2A SERPINB1 ARHGAP18 ADAM8 C9orf72 BTN2A1 CRACR2A BATF NIBAN1 PFKFB4 FNIP1 FLOT2 STAT5B VPS37B CRAT AFF2 NR6A1 MEF2A HAPSTR1 GFOD2 DDX59 FURIN IQGAP1 PLIN5 GRAMD1B TBKBP1 USP15 RAB11FIP1 CYP4F3 TRA2A ZNF200 APPL2 UBE2D3 LCN8 PIK3AP1 RNF141 PIP4P2 CLTCL1 GPRC5D GBA1 IRF9 MAU2 C2orf68 INPP5D CRK RSPH9 PTTG2 KNTC1 HGS MRPL52 SMTNL1 TTN HSPA6 CALCOCO2 ST7 TMOD1 RNF123 RGL4 ZC3H12A OSM TREM1 ST3GAL6 ZNF23 HLA-F NADSYN1 RIOK3 ARB2A SMPD2 RASGRP4 ITGAX MBP PDSS1 ROCK2 TMEM185A SYNPO SLC9A1 B3GAT1 CLEC4D ANGPTL6 RANBP10 PDE4B CXCL5 SUSD6 MOB1B DEF8 ANKRD33B F2RL1 ARFIP1 KRTAP5-2 FLOT1 STK3 MUSTN1 KBTBD2 ATP8B4 PHTF1 MTMR4 PLK1 FANCA ARHGAP6 PGM1 BRD4 GJB7 NAPB KLHDC8A MAF FHIP2A SOCS3 CALCOCO1 DPY19L3 ZYX TMCC2 ATG7 FLACC1 PRDM1 RAB5B H2AC13 RIT1 QTGAL CHST11 APOBR CDC20 IRF7 CPNE5 GRHPR PLEKHM3 OSER1 PCGF3 C9orf78 MME MAP3K8 FRMD4B ARHGAP10 GNAZ ERCC6L DHRS12 AGTRAP TMCC3 UBXN2B FAM120A FTH1 CUTC DGAT2 PREX1 SPG11 TMC4 PHYKPL SLC68A1 CNPPD1 BACH1 CARD6 PPP2R5B RNF19A ARL11 SMOX MGME1 SHARPIN ENTPD1 TRNAU1AP DERL3 EIF4E3 PLPPR2 LYST TM6SF1 RESF1 PARP9 GMIP CLCN4 IRAG1 CEL ATP2B4 TRIB1 MOSPD1 CDA ARL6IP6 STX4 LRFN1 CLK4 LOC647264 IRF1 ZNF778 RNF14 FCGR3B SPTB POLR2J3 KLRC3 EHD1 C1GALT1 ST6GALNAC2 TRIM40 FAM117A SCYL3 SPACA3 HLA-C POLL CEP63 RNF10 CCM2 ZNF185 CALB1 WNK1 DCAF8 ADGRG5 MPL ROGDI ARMC7 PRKD2 ARK2N CLEC2B DYSF PRR13 SH3BP5L KIAA1614 APOL4 STX3 TNXB MTMR10 XK NDST1 DNAJC17 ARL3 FKBP8 EDEM2 ZC3H12D BTN3A3 CTU2 ANO6 HLA-B SDC4 FMR1 KCNRG PDGFRB SLC25A44 FOXRED1 CEACAM6 MINDY2 PTPRJ LAMTOR4 PRKCD SPATA13 CRISP3 IGF2BP3 NDOR1 ZMYND10 SLC1A5 ZNFX1 PELO ZFP57 BAG6 ATG2A LRWD1 NPTN GRIPAP1 ADM NELFCD PANX2 DHFR MSRA KATNB1 GSDMB MAPK13 CEACAM21 STXBP2 C1orf198 SLMAP SAMD9L NCAPH YPEL3 VASP SNX15 KHNYN LSMEM1 MAP4K4 NRGN RNF31 ZFAND4 PLEKHM1 TXN TAPBP HCLS1 TNFSF13B DECR1 GAS2L1 KCTD21 CDK12 VPS13B RNF40 ARL4A MYO1F LOC105369669 KIDINS220 EXOC3 TBC1D1 RNF135 RFX2 TCIRG1 COCH FOS HS1BP3 ELL SBNO2 PLVAP TBX20 RBM47 AGPAT1 OGFOD2 PDLIM7 TECPR2 DPF3 STX10 CAPN3 H3C2 CIMAP1B NFKBID MSRB3 IVNS1ABP MAP1A CASTOR2 H3C4 PELI2 CCDC88B WIPF2 CLIC2 MAP4K5 ILK NAPA USB1 RC3H1 PINK1 PELI1 ZNF394 GLB1L2 PNKP HMBS LPAR2 ENTPD5 FAM120AOS MGLL TRPC4AP IL1B METTL15 SIPA1L1 WWC3 CMIP CXCR1 ST3GAL3 TOM1 SDF2 SPATS2L RBM5 MAP2K3 ZNF613 STX11 ABLIM3 RNASEL RGS9 IPPK ARHGEF11 SRRD VNN1 RBM33 UBE2J1 ULK1 PLCB2 DNAAF11 ZBTB49 INSYN2B CCNK CEACAM3 ACOT8 ABCG2 CEP162 THOC5 GABBR1 CHMP5 MPP1 CHPT1 BCL2L2 HECA GPR27 GPCPD1 HCK STX7 TGM2 MED25 CYB5R4 FRY PPP1R10 ACTL8 MEAK7 PLXDC2 GALK1 CSF2RA MICAL2 ATP6V1D ME3 MSS51 UBE2J2 QTMAN FBXO10 AGO4 DTX2 PRR5L ANKRD36C ALS2 CYP4F11 NLRP3 MXD3 TUBB3 MYL9 SPECC1 OLFM4 DMWD CEP128 GCA AQP9 LASP1NB DDIT3 DRAM1 CLEC20A GNAO1 TMTC1 CEP19 ZBTB32 DOCK4 TRPM6 ACKR2 TIA1 FOXO4 SANBR GPR52 MICU1 RELB DPYD BTN3A1 RNF149 PNPLA1 TRIP12 INCENP IP6K2 TMEM71 TBC1D25 ITSN1 YIPF6 DMTN SLC11A1 RAB13 CANT1 GLYCTK DTNBP1 CGAS SVIL DOK3 HAL PSMB8 FIS1 PLIN3 GIPR CEP164 CR1 TAOK2 SLC6A4 CD226 CERS5 LY96 C1R SLC2A1 PPP2R2B TMEM222 H2BC11 NLRC5 PANX1 TLCD4 PDE4D PHACTR1 ZNF746 CARMIL3 CCNH LOC101926994 TNNI2 RNPC3 WIPF1 LRG1 MSL1 CHPF2 PATL2 SNX13 RAB37 ELMOD3 TNFAIP2 AGPAT4 MLKL PANK2 SYNE1 CASP8 CDS2 CARD19 MKLN1 GCLC IRAG2 STX16 PROZ TACC3 ST7L RAP1GAP2 KLF8 DNAJB2 KCTD9 TLR6 MBOAT7 PYHIN1 IQCF6 SLC6A8 CCDC17 MVP COP1 BTN3A2 TMEM62 ATP6V0D1 ESPN RNF19B ZSCAN30 TUBB4B CCPG1 PARP10 UBAP1 SNX20 DDX60L FSTL1 CXCL1 CLEC7A ARF3 PF4 LMBR1L B3GNT5 CREB5 UPF2 COMMD5 ANKRA2 MARF1 COX7A2L ANKRD13D FHIP1B AFDN BCAS3 SPOPL ZFYVE16 MYO15B MSN STX2 CCNDBP1 KATNBL1 FLYWCH1 GGTA1 CDC14B PDLIM1 NT5C3A SP140 MS4A3 CARD8 FBXO30 PTK2B F13A1 MSGN1 HTRA2 CXCR2 ALOX12 WDR26 PLCL2 SLC26A8 NSUN3 IFT25 KIF13A ADCY9 MFSD11 S100A14 CLN3 GMPR2 MAP1LC3B ORAI2 LHFPL2 HPR TLK2 WSB1 ABHD16A JAKMIP1 LRRC37B BAZ1A KATNAL1 AMBRA1 LCE2C SLC22A15 POLD4 ABTB1 H2BC18 CYP4F2 VPS29 CSF1 UNC13D PSTPIP1 DNM3 HIP1 ACAA1 REC8 FGGY LOC102724197 KAT2B LITAF PCP2 MCL1 CST7 BRD3 CARD16 LILRB3 RALGAPA2 ARHGEF40 ACOX1 CLCN3 CD63 PTK2 ZNF367 NEXN PPM1A ARHGEF5 CD59 GLUL B4GALT5 GHRL BTNL8 SFRP2 FCHSD1 DGAT1 DVL3 LOC400499 RNF24 CLEC5A TRIM23 SP1 CETP PCTP PERP CENPT EIF1B CDC7 SPC24 UBE2B CPEB4 SH3BGRL2 MAPK8IP3 LCE2B CCL3 CORO1C YPEL5 TCEANC TUT7 FLCN TFE3 VMP1 OSGIN2 OGT ARID4A NCF2 HNRNPLL PRKRIP1 GK5 EFEMP2 SLC22A4 APOL1 KDM6B TRIM25 FBXL20 CREG1 EMC3 ACP5 PYGM MUC16 JAG1 ZNF839 RELCH GAB3 VAV1 CBFA2T2 TTC22 EIF4G3 GPX1 HSD17B7 HEXD GRINA CD44 SLC19A1 SLC2A3 KLF5 STRADB MMP9 GNG11 GLRX MTX1 ZDHHC18 PCBP3 RTN2 RASGEF1A DOCK5 FAH NEK6 WFDC1 GUCY1B1 TAP2 SRPK2 GPD2 PGD FBXO7 SEMA4B ZNF117 RRM2B JMJD6 AP5B1 OR52K1 MARK4 THRB HK3 ALPL SECTM1 C11orf21 CLK1 COQ10B CRIP2 PDGFD GRAP2 SLC38A5 LEFTY1 SELP LAIR2 SDCBP CYP11A1 CAMK2G ARPC5 HEXIM1 KCND1 RTP5 SUGP2 BEND2 PHLPP2 PATL1 ZFP36 AIM2 ARL16 NFE2 CARHSP1 MICB GUCY1A1 CPSF7 ARAP1 PICALM LAMTOR1 RNFT1 AUH OXTR MYOM1 SWT1 BMP6 SLFN13 ZFAND2A IFITM1 LYN EIF2AK1 DDAH2 ARGLU1 JMJD1C METTL22 NME6 ABCA2 AKAP10 ICAM1 FOSL2 ANXA3 SLC7A6 GADD45A MBD1 LBR RTN3 GBGT1 H4C4 ITGAD HYAL3 SEMA4A ABCC3 OSBPL2 OGA MTHFSD WWP2 GTPBP1 BFSP1 TWSG1 AGAP5 PDE6D AURKB NPEPPS RTP4 CFAP161 INPP5A ORM1 RRM2 METTL25B PLEKHO2 ZNF346 PBX1 LOXHD1 NAIF1 SOS2 EGF WDR13 BIRC5 HBD SKIC2 ADAMTSL4 TCN1 PYROXD2 DCAF11 GSN TLR5 METTL17 TTLL3 WBP2 DNTTIP1 DYRK3 H1-6 RCAN2 TSC22D1 LYL1 ABCA5 GK INO80E TLR1 THEMIS2 ALOX5AP TTC16 MPST UBA7 KCNN3 COQ2 QPCT ZHX1-C8orf76 RAP2A GBP3 FAM219A TRIM58 LPP STX5 SPRY3 APP ZNF684 AOC2 TBCEL TMEM63B UBN1 CSNK1A1L TSPY1 BROX TUBB1 MGAM NUMB TAL1 CLK3 PEAR1 ACOT9 MPO NEDD4L CD46 TSPAN5 SAT1 AKAP19 ADGRE2 CDIPT TMOD3 WDTC1 SLX4 ADIPOR1 P2RX1 VOPP1 APOL6 NAB1 EHMT1 RETN RNF208 LRP12 F2R ABCC5 TSSK4 DCDC2B RFFL TOPORS CSF3R SLC13A2 NAA40 DCTN4 GORASP1 GBP5 RAB33B TNFAIP6 BMX MTMR6 SESTD1 DNASE1 BRIP1 FAM151B HPCAL1 CLIC4 DIP2B NFIL3 H2BC5 AZU1 MBOAT2 PHKB CSF2RB KLRC2 ISCU GP6 NIPAL2 TBK1 RNASE3 TNFSF14 LST1 LGALS12 ATP7B S1PR3 TMEM88 SNCA NBN HAUS4 ERLN NME8 KCNJ15 NFYA HBG2 SUMO4 HIF1A MANBAL DEFA4 NCOA4 PPP6R2 H2AC15 ITPRIP ARHGAP26 MYO9B WDR45 LPCAT2 SAV1 UBE2H RAB5A PCARE DRC8 CDC42 ABHD3 CACNA1E TLN1 ATP9A ATRIP ZC3H3 ZNF438 SLC66A2 SAP25 CDKN2C GALM APBB1IP UBE2O NDE1 STK36 TRAK2 FES SIRPB1 DPM2 TTC13 SH3BP2 ZNF230 CCDC32 CEP295NL SNX18 RNF185 FBXO6 MOB2 AMMECR1 VNN2 LYRM1 SMARCD3 TMEM260 CD58 MAP1LC3B2 ANPEP SLFN12L KLF6 HECTD4 HSPA1B EPB41L4A FAM177A1 ZRANB1 PJA2 VIL1 FNBP1 BIN3 ZBTB22 PLD1 ASPH CAVIN2 SLC71A2 TMEM186 SEC14L5 ZBTB37 YWHAH MCEMP1 THBS1 TLR2 KY SEC61A2 ANKRD22 GLA ABCA13 PML FBXL4 TNFSF10 ZNG1E ENTPD4 WDFY3 LRSAM1 WHR1 BRPF3 MMRN1 MTHFS TUBB2A LRRC8A GNB2 GAB2 ITIH4 SLC22A23 KLF1 OPTN PRRG4 BTN2A2 DGLUCY SEL1L IFIT2 LMNB1 IFNAR2 RNF13 FCRL6 HDAC4 UBOX5 MSRB1 CMTM1 USP4 NINJ1 TPM3 ADGRG3 RNASET2 POLB BTNL2 AOC3 PLSCR1 FANCD2 HERC3 MICAL1 LRRC28 MOSPD2 ADHFE1 FNBP1L ETV6 MYBPC3 TMEM86B SLC24A3 TASL FUT7 ZFAND2B SNN PDE1B CYSTM1 GLRX5 CARM1 FAR1 PVALB SHKBP1 SLC17A5 SCARF1 ATP2B1 CHKB GK3 ADPGK TMOD2 PLEK2 SLC26A6 ANKRD9 ITPRIPL1 EVC2 SLPI F11R TSPOAP1 LILRA6 R3HDM4 AKIRIN2 MINDY3 NSMCE2 NOD2 AMOTL1 RUBCN PXN UBB VCL RBCK1 RCOR3 MARK3 NLRP1 ZNF763 PPCDC PBX2 SAMD8 RMDN1 ANKRD36B ABCA7 RPIA JAML METRNL ZNF335 ITGA2B MEGF9 CXorf65 ZDHHC3 PDE5A TMLHE SPAG9 RGS3 MOV10 KLF3 PDXK C3orf62 PPM1L ERI1 H2AC14 CCDC159 SWSAP1 IFRD1 SOWAHD FAM167A TNFSF4 MFAP3L PIM1 ATG4D PRC1 MXD1 ANTXR2 ADGRE5 DGKG ADAM9 CFAP276 PTBP2 MCOLN2 JAM3 XRRA1 NHSL2 ISG20 GBP2 SRGN NCF1 CHD7 SLC23A2 KMT5A PARD3 TPM1 PIK3CB IMPDH1 NATD1 OLR1 PLEK DHRSX RENBP AIG1 ANK1 ZER1 ST8SIA4 SLC16A3 REN CLIC1 GDPD5 SYTL1 CTSE DCAF10 POU5F1B NCOA2 SLC36A1 CDADC1 XAF1 IFIH1 MED31 IRF2 PTEN KIZ HLX GP1BA MYADM ECE1 ANKRD10 RIGI ATAT1 DYRK1B PCYT1B APOA1 PACSIN2 GBP7 NFKB2 RACGAP1 STAT1 CTSG SPRR4 ACRBP MKI67 ARHGEF37 APMAP ZNF20 DHCR24 CEACAM4 TMEM140 ADCY4 CTDSPL TM4SF19 NSF CDK14 BSG STK40 CKAP4 P2RY14 TK2 CNIH4 ACAP1 CDC34 FPR2 TYMS MPPE1 RAB5IF FOXO3 APC TRIM6 SPOCD1 ABI1 CAPN1 DESI1 CA4 ZNF655 MXRA7 TANGO2 BCL2L11 OSBP2 GADD45B DHX34 RAB24 ATXN7 VTI1A SYTL3 GLT1D1 CDK5RAP3 TRIM10 VRK3 GDE1 AMN1 RAB27B LY6G5B C19orf12 TPPP SSH3 MAD2L1BP PARP8 MSRB2 GALNT14 SLC37A3 MITD1 ZNF552 TRIOBP NRDE2 CD274 TESK2 ANLN MCTP2 CCDC125 ZBTB34 NUAK2 CLDND2 PRKAB2 RAB20 SLC25A39 RAB11FIP4 DNAJB6 ANO10 ARHGAP25 NLRP12 FRMD4A PIGG ITGB5 CHIT1 KCNJ2 BCLAF3 MYEOV CDK19 KIAA1671 SLC1A7 TSPAN7 SGMS1 PARVG VPS9D1 PAQR9 UBE3B DMTF1 KREMEN1 DBN1 CEACAM1 CCS SH3GLB2 CEACAM8 FPR1 RHOBTB1 NCOA1 FAM174B TTC7B DSE LENG8 MLXIP POFUT3 TLR4 FCN3 ELANE KLC1 CASZ1 EPHB1 COX17 ARL6IP1 ZNF683 TAC4 TMEM208 ACSL1 CD177 REXO2 CPPED1 SLC39A11 EZH1 IFIT1B LIMK1 VWCE ADGRE1 CR1L ALPK1 TUBA3D APOL2 ASAP2 ATF6 PTPN22 STARD3NL S100A12 FBXL5 CLU PKN2 CMTM2 GOLGA6L4 LOC101060341 TMEM255A HLA-G KIF1B GLDC RTF2 ARAP2 SIAE EGLN1 TPX2 MTMR3 IL12RB1 FCGR2C GP9 MGAM2 UPP1 SLC44A2 ASCC2 ORM2 CIMAP2 RFX3 TRANK1 SMIM3 DENND3 CTDSP1 SIAH2 CD151 FGF11 FAM24B FNDC3B RSU1 TENT5C DAB2 ATG12 ATP6V1C1 PDCD10 PPP1R15A IPO8 PLAAT2 HSPBAP1 RSPH3 MECP2 C5AR2 KIAA0040 BBIP1 CYBA TRIM34 TMEM165 PHOSPHO1 VAMP1 MED16 BSDC1 SLC12A8 OSCAR NICN1 RELT PPP1R11 ZFC3H1 PRMT2IP RETREG2 FERMT3 SESN3 TRIM56 POC1B FITM1 ARSG CWC25 ERVW-1 TANK EHD3 XPNPEP1 S1PR5 SMIM24 RHBDF2 RALGDS AGTPBP1 CHFR KDM4B SLC25A28 PGS1 LY6G6F LRP8 ICAM3 SLC25A37 TIFA GOLGA7 BRI3 AMPD3 TBPL1 NABP1 GDAP1 KIN SLFN14 ELOVL5 CTBS SH3RF2 BIRC2 TYMP RDH5 TEPSIN JAK2 H2BC21 TRIM21 SLC4A1 INAFM2 PRUNE1 DDX17 TRIM39 SFT2D1 BST1 NDEL1 GALNS RALGPS1 LCE2A PSMC3IP NOTCH1 MON2 CD70 PRPF18 CHST15 TMEM272 MFSD2B TREML1 STEAP4 E2F2 BPI OXER1 NEDD9 SULF2 ALG14 TRIM38 SYP IFNGR2 BLZF1 ELF4 SETBP1 TREML2 PCSK6 ZNF487 ACTN1 SLC9A8 SPSB1 CFAP119 PMM2 MYOC SELENBP1 BMAL1 ROPN1L NFAM1 ERVH48-1 INKA2 CRTC2 FFAR3 CCDC28A ELL2 LTF KANSL1L PTCRA ELOVL7 N4BP2L2 KLC3 MCM7 SPATA24 GABARAPL1 RGL2 MAPK3 KCNA2 ACAD8 CEACAM5 DEDD2 RAB19 IL1RN PNPLA2 MAP3K7CL CFLAR ARHGEF12 TMEM164 TNFRSF1A DCAF4 SQOR STK11 SFXN5 S100A9 KRTAP9-1 MKRN1 DAPK2 TET2 MCOLN1 BAG1 SBF2 CXCL8 FHOD1 IFNLR1 GPR141 KRTAP9-6 MAP2K6 SHISA5 DEFB124 MPIG6B HIVEP3 MAPK14 VAV3 GFI1 SIRPD LANCL3 GPSM2 ATP8B3 DBF4B TSG101 SRXN1 EPG5 TNIP1 LIMS1 SLC12A4 SLC23A3 PSTPIP2 TUBB2B TSEN34 OASL OR52K2 HYCC2 ALG1L2 SSX2IP C1orf116 AJM1 FAM8A1 DHTKD1 TYK2 CBFA2T3 ZNF700 GOLGA2 TLE3 FCGR1A ZNF605 CLDN9 DNAJC5 CKLF TMBIM4 SMCHD1 PIGB RNF169 SPSB3 RGS6 MIDN UBE2W SLC15A4 TOGARAM2 DOCK8 USP12 NQO2 TP53I3 KIAA0232 SLC12A6 SSBP3 CTRL MYLK SPX INPP5K ARG2 ZFYVE1 ST6GALNAC4 PYGL CYRIB UBALD1 VSIG4 RHOU SAMD4B ANKRD6 RHOT1 MYL4 FBXL13 UAP1L1 NRDC MMP8 APBB3 DTL ATP6V0B ATP6V0A1 CDKL5 PIK3R5 SPARC TPST2 BCL6 CTSA CPEB3 SIGLEC9 RARA TP53I11 MBTD1 GTPBP2 PRKCH TNS1 TAGAP ZNF407 FAM111A BRMS1 HSH2D ZNF169 CTDP1 MNDA MANSC1 FCGR2B LCE1A RILPL1 TACC1 ALAS1 TDRD7 ABCC4 MTF1 TSPAN9 SNRNP35 SAMD3 IST1 CYP4F8 ITPRID2 AFG2B FAR2 DNAH1 BUD31 ZKSCAN5 WFIKKN1 RAB15 ITGB3 MXI1 DUSP28 DYNLT2B TRAPPC14 GUCD1 ZNF267 SHISA7 CHMP1A FRMD3 MBD6 HHEX PROK2 GDPD3 IFI16 CCL24 ARHGAP21 PITHD1 TMEM120A SIK3 PLCG2 KATNIP RAB1B PABPC1L ANKRD28 SLCO3A1 NPL TOMM40L GBP1 GALNT4 C6orf163 TTC32 CCDC200 PLA2G6 BLOC1S6 UIMC1 IP6K1 RMC1 ARSA C2orf76 SPPL2A ATOSB LRP10 INKA1 MINDY1 RPGR FLVCR1 NT5C2 RB1CC1 PIK3CG PCYT1A ZEB2 C16orf89 ALDH5A1 MYO10 VCPIP1 FRAT1 PSME3IP1 CACNA2D2 DHRS13 USP32 VPS8 ELOF1 MAMLD1 PTPN12 NDUFB3 PTPRE ZBED11 CLEC1B TGFB1I1 IRAK2 H3-3B HOMER2 GALNT10 CSRNP1 SEC14L4 CLEC12A PPP1R3D GPATCH2L ERO1B POU5F1 MAP3K5 PARP15 KPTN MAPK1 NDC80 DHRS7B ST3GAL2 TTC21A SUOX RICTOR SGSH STON2 MAF1 ABHD4 RPS3A LTB4R IMPA2 CYP4F12 EPS15L1 HLA-A NADK CSAD RAB11FIP5 MCU SIGLEC6 SPI1 RBM38 CCDC71L USP19 DYNLT1 SEC14L1 CREB3L4 LIN54 FCAR USP33 MKNK1 CAMKK2 DENND5A TAP1 TOP3B ARRDC1 TP53INP1 ALOX5 ATG9A MACF1 NIT1 TXNL4B CPEB2 HDAC5 PRR14 CCNL1 B4GALT3 C14orf180 OTUD5 PSMB10 DHRS9 G0S2 RILP KRTAP5-10 PHF12 RPH3A TMEM91 TRPV2 ATG16L2 TAB3 LAT2 IGH IL1R2 EPOR EXOC6 RAB32 UCP3 FAS SLC2A14 LGALSL NARF SLC6A16 DISC1 RUNDC3A MAEA SMIM5 TSPAN17 HPS1 CUL4A AP1M2 MFN2 CDKL1 DYRK1A GYG1 SESN2 MAX FHL1 PSME4 GABRR2 DENND1A PHKA2 BPGM ARHGAP27 SLC9D1 NT5DC4 ATP6V0C ERMAP MOB3C TST PIP4K2A TTC14 EFHD2 INTS3 NAIP ARL8A BLTP1 ANKRD44 GZMH NAT1 IQSEC1 LIMK2 SULT1A4 CASP5 SLC2A5 ZNF653 S100A8 CLEC16A PIP5K1B CTTN SLC51B TNFRSF10C TCP11L2 DLEC1 ZNF692 HJURP GFI1B PRR5 SPATA20 BCL2L1 BMP2K SERPINE1 ECM1 C12orf75 CCDC14 NOL12 CCNL2 JUNB COPS5 C1orf21 USF1 WDFY2 TMUB2 PHF11 PRSS23 CARS1 ZSWIM8 PDE2A SP140L FMNL1 CYTH4 FOXM1 SMURF1 RHD CLEC12B CHSY1 GPX2 TUBA8 ATL1 MED12 AMFR KRTAP12-2 AFF1 CFAP58 PPOX GATA1 BEST1 UNKL GOLGA8A TUBA1C BORCS8
Column: jciinsight-5-140380-s227.xlsx-Supp_Table_4-Unnamed_22
Caption: Supplemental Tables 1-22

Genes (1263): TLE3 CYREN PLEKHG3 FAM8A1 PELO FAM120A AKAP7 TCEANC YPEL3 BID IMPA2 STX3 CRIP2 GRHPR MLKL ALKBH4 SERPINB6 SPRY3 CYP4F3 ATP6V0A1 IRAG1 CAMP ZNF438 CMTM2 P2RY13 CKAP4 CSF3R BLTP3B RAB24 HLX GPR27 TNFSF14 PRTN3 C5AR1 SLC39A11 HTRA3 IFT122 TGFA IFRD1 RAB5IF ABCA7 NPAP1 UBL4B LCN2 COX7A2L SFRP2 SYNE1 ARSD TKT EGLN1 DGAT2 POLL ADCY4 SSH3 STK10 PRELID1 NMNAT1 GOLGA6L1 TM4SF19 XRCC4 PPP1R12A NCF2 APOA2 ZNF117 RAPGEFL1 NIPAL2 CES1 TRIM6 TMCC3 VASP ZNF746 ALDH3B1 SMIM5 TMEM151B BTNL8 HSD17B11 MEI1 SPAG9 SMARCD3 RSRP1 RNF13 SCD LYN BOD1L1 SFT2D1 SLC11A1 SYNGR1 LST1 PRSS21 FCGRT NLRX1 SLC43A2 PLXNC1 STX10 PIK3R5 CIDEB FAR1 SNX11 TECPR2 FPR2 SLC66A2 CHN2 SLC16A5 IRF1 TIPE2 TRPM6 FAM221B LOC102723996 IQGAP1 AKIRIN2 VRK3 LBR PDK3 NDST1 TMEM91 SERPINE1 MTX1 STYXL1 TRIM34 NINJ1 MRPL53 SLC49A4 MMP8 LIMK1 PGS1 TPCN2 SCARF1 TLR5 UPB1 PLBD1 GAA APOL1 NRDC ORM2 PVALB NECTIN2 CARD8 VCPKMT USP4 DHRS4 PPFIA1 EHD1 TYK2 LMO4 ARID3A PELI2 SIPA1L1 GALNS ANLN SLC22A4 CARS2 NLRP3 TTC22 MSL1 HAL CFLAR RNF24 GBA1 AP5B1 NFKBID SLC16A3 ITGAM TGM2 GBE1 DGCR2 IKBIP PISD TRIM40 AXIN1 MEIOSIN CCPG1 PADI4 HOXB3 TNFSF13 NDUFB3 EVI2B INSC PYGL GABARAPL1 CARD16 ABCC5 TP53INP2 AGO4 MGAM TZMP1 CDR2L C19orf38 ARRDC1 SLC2A14 CYP4F2 CPEB4 CD274 LOXL3 TNFAIP2 MMD2 DPY19L3 KIAA0232 SLC30A1 HK3 GPR141 GDAP1 GLRX RNF185 SLCO3A1 ATP7B SH3RF3 ANXA3 CTDSP2 TMC4 SYT2 RNASEL ELL CAPN5 SH2B2 MPZL3 H3C4 CWC25 COMMD5 DOK3 SULT1B1 EBLN2 NPEPPS SIRPB1 ZBTB47 NUMB ADAM8 PSAPL1 IVNS1ABP IFT20 SLC35B3 CXCR2 CR1L CDKL5 TP53I3 ZMYND8 RAB32 PTPRN2 DSC2 SPATA20 AZU1 PSTPIP1 OLFM1 RAB13 PAK1 CYP4F8 PIGBOS1 MANSC1 MEFV ARPC2 ZFYVE16 FUT7 AOC3 GNMT CEACAM1 DPYD FBXL13 NAIP MEGF9 PTPN12 CXCL8 ISCA1 SLC51A S100A8 OSER1 ANKRD6 TMEM63C MTHFS SFRP1 ATG2A DAPP1 BIN3 LPCAT2 HOXB2 FRAT2 NADSYN1 CD24 MUSTN1 F8A1 TOGARAM2 HP POLB AGAP4 BST1 LASP1NB PKNOX1 CSTA MYO1F PINK1 PPP1R12B VSIR FGD4 BACH1 RUBCNL LOXHD1 HSDL2 MSRA OOEP DNAAF11 PTGS2 RAB18 ITPRIP VWCE ACSL1 SH3BP5L MCU ASF1B MGAM2 CREB5 NDEL1 CUEDC1 BUD31 GSN PILRA CCDC77 IGFBP5 SLC71A2 MAEA RPH3A CLTCL1 ARHGEF11 DMXL2 CTDP1 CEP19 ARF3 CARHSP1 CDK5R1 IGF2R RGS2 FAS MDP1 RDM1 PTPRE INSM1 NEK6 OTX1 CARD6 CLDN9 ANKRD22 MINDY1 LRRC4 ORM1 STX16 TUBA1A MEMO1 MAP4K4 ZFAND3 WSB1 RAMP3 FGD3 HCAR3 FADD SMIM24 RNF152 VIL1 SLC14A1 LAMTOR4 GHRL TPM3 PTPRM ELF2 NUAK2 HCRT FHIP2A ACTN3 SIGLEC9 DHRS7 PAPSS1 DUSP18 SIX3 PGM1 MYOM1 SECTM1 CTBS EHMT1 STPG4 MAPK13 CEACAM6 CD93 ABHD3 ZNF700 LY75 RPS23 MAPK14 TGM3 NHS ZNF467 CHRNE KLF5 THRB ACTN1 VPS8 C2orf76 MTF1 ACRBP MXD3 NSF PPM1M LRRC37A LRTOMT YY1AP1 COQ2 KMT5A CATIP PYGM CCDC125 LILRA1 TREM2 NUP50 SLC9D1 NQO2 ADAMTS5 TBL1Y CEACAM8 CCNL1 DLGAP5 CARD19 NPL HAPSTR1 FAM111A ZDHHC2 SRGN SNX13 GPX2 PLA2G4A CYP4F11 CA12 CCS GFI1 RCBTB2 TMEM167B SEPHS2 SRPK1 UBE2D1 PLAUR SYTL3 NACC2 TPD52L2 TMCC1 HASPIN CD177 ATP11A CFAP58 SEC22B ASGR2 NOS1AP APOL2 ICAM1 MYO5A TCF24 SUSD6 ABCC6 PDGFRB TBKBP1 TACC3 NBPF26 RGS6 GOLGA8M PGD TM6SF1 WDFY3 CTRB1 FSTL3 PXN ZNF552 EPN2 LILRA6 DGKG EIF4G3 NCF1 AOC2 IL1B SWT1 FBXO30 RGL2 IFNGR2 DNTTIP1 UBN1 TRIQK LMTK1 GFOD2 IPMK MMP24OS NAP1L5 LTF PPP1R11 NFIL3 BPI KCNJ15 ITGA9 MCTP1 ARHGAP26 RAB5A CST7 INPP1 RTN3 BCL6 GALNT4 BRI3 TTC16 SESN2 LAT2 ANO10 TMBIM4 ACSS2 QTGAL KAZN ZBTB37 IRAK3 CAMK2G CASP4 ASAP1 INSYN2B GOLGA7 GYG1 ARHGAP27 KIAA0319 SLCO4C1 PTTG2 WHR1 OSGIN2 ZNF230 ADGRG3 DYSF MS4A3 ITPKA HSPBAP1 GSK3B KCND3 NFE2 SLC22A15 DEF8 SLC48A1 CD1D FLCN LTB4R CYP2F1 G6PD SLC68A1 DOCK5 ARPIN DHRSX RNF135 G0S2 LHFPL5 TBX2 PDCD1LG2 GALNT3 TEPSIN NADK C19orf84 WNK1 USB1 RASSF2 ITGB2 DENND3 CT45A1 IFFO1 S100P CSGALNACT1 DYNLT1 MTMR3 SNX18 LRRN1 CYP4F12 LRMDA NHSL2 SLC6A6 ASAH1 AMT FTH1 S100A9 GLIPR2 GOLGA8N TNRC18 FLOT1 ZDHHC17 LRG1 ACKR1 HSPA6 LITAF PPT1 OLFM4 DDIT3 OSBPL1A MTMR10 RGL3 PRODH DESI1 BCLAF3 FCGR2C CDC42EP2 CXCL2 SIRPD HSPA1B CDH23 AMPD3 LMTK2 CCR3 CLEC7A PRSS23 SOWAHD SVBP LIMK2 DHRS13 PGLYRP1 CDK5R2 PPP1R14B COPS3 TXN CKLF TESK2 FXYD6 ZNF763 KIF1B NAMPT PPP1R3B TMEM164 KDM4B SLC25A44 RAB20 TOPORS WNT5B RAB11FIP1 GPR160 GADD45B PRSS35 CPAMD8 BCL2A1 TBC1D30 ZC3H3 CA2 DENND1A NRBP2 TMTC1 CHMP1B FPR1 ST6GALNAC4 INO80B CEP295NL C21orf58 FCGR3A ATP6V1B2 TNIP1 SPI1 BCL3 GPRASP2 CCDC18 ALOX5AP MAP2K6 NMI ARSA NME8 FCGR2A KRT23 IFNAR1 GYPE CDA ATOH1 ZBED11 SYNM RAB3D LILRA2 TREML2 OR2T2 APOL4 TSPAN16 SFXN5 GYG2 PCBP3 IL17RC MARK4 SLC7A8 NAPB ACAN PNPLA1 KDM6B HAAO CAV3 HEBP2 ATP8B4 SPATC1 CXCR1 ITGAD DACH1 LRP10 EPOR TMEM170B CHIC2 INHBE TEX46 SLC6A12 CTRL GLT1D1 RFC2 ALPK1 CD46 CMTM4 BICD2 MNDA CYRIB IER3 DHX34 TK2 HIP1 GHRH NBN TMEM120A CPEB3 MBOAT2 C5AR2 LTBR ZNF132 SCLT1 SIGLEC7 ASGR1 TMEM63B ZNF516 HDAC4 GPD2 CXCL1 PCMTD1 TMEM88 ARHGEF37 AVIL SERPINB1 WASHC1 UBE2D3 AGPAT2 MYL3 GAB3 SEC14L3 CTBP2 ARAP1 TTN FANCA AHCTF1 DAPK2 RNF19B PLD1 PRR13 DZIP1L DHRS7B F12 CRISP3 NOL12 ERCC6L CLEC5A DBN1 KCNE3 NECTIN1 ANPEP GMIP PPCDC PLCB2 NEXN APBB3 ERI1 TMEM184B LRRC73 CDADC1 EXOC6 OGFRL1 TMEM176B ICAM3 SPRR4 VNN2 ATG7 CCDC57 B9D2 CIMAP1B LSP1 SEMA4B RIT1 PLEK ABTB1 KLHL2 ZMAT5 ARFIP1 ABHD2 LRRC57 RXRA NCF4 QKI ARHGAP9 AUNIP CSF2RA ROPN1L ABCA13 TPM1 ORAI2 KRTAP12-3 UNC13D SHLD1 CCNJL PLXNA2 DENND5A SBF2 ST14 CDK19 PABPC1L RILPL1 RASSF3 RNF149 UNKL KREMEN1 CNTNAP3 C1D PANX2 P2RX1 MRPL52 MCEMP1 RETREG2 SLC2A5 FCGR3B PLIN5 RFFL ARL11 HTATIP2 CD300C ITM2B OSM SH3BP2 KIF13A PLA2G7 TNS3 H1-6 FFAR2 RELT TNFRSF10C HYCC2 SVIL REPS2 ALPL RIPK3 CSNK1A1L PADI2 NUCB1 DGKQ AMN1 MOG GRK4 CD302 ST3GAL6 S100Z CHI3L1 TNNI2 IL40 TNFRSF1A GRINA ATP1B2 SIGLEC12 ZFP57 MXD1 ST3GAL4 MPZL2 OTUD6A HPCAL1 TIRAP FRAT1 GGTA1 APOBR DOCK4 SPOPL PCYT1A AGTRAP BORCS8-MEF2B PLB1 OPTN MME PFKFB3 XRRA1 CEP63 COL18A1 CACNA1E B3GNT8 ZBTB34 PPIL3 SLC23A2 SLC24A4 NKAPL AQP9 TNFRSF10D ROGDI TREM1 RFLNB CA4 ZNF200 ATP9A TLR4 LOC728392 RTN2 ZFP36L1 RENBP SLC2A9 ADGRE3 NR2E1 TANC2 UBR2 RUFY4 TMEM127 ARSG RAB33B CACNG4 LCE1F HYDIN FES GOLGA6L6 C1GALT1 TACC1 RBM47 GYPB NFAM1 FCAR RBP7 LATS2 CASZ1 HK2 NLRP12 ITIH4 CMTM1 KIF21B HTR3C SLC37A3 SNX15 DOK1 SAMTOR LAMP2 PLAU SBNO2 FBXL20 SIRT7 OPLAH LYST PDLIM7 NBEAL2 SLC9A1 ATP2C2 GDPD3 ATG3 PRKCD PLEKHM3 TGFBR1 MPO ACOX1 CPNE2 SNX27 HCK COP1 C3orf62 DOK4 STX11 TCIRG1 JUNB CACUL1 CCDC17 BRCA1 ABHD16A TRIM71 KLHL21 TRIM41 EVI2A PROCR SLC26A8 RHOT1 CHSY1 PHC2 TIMP3 FBXL5 FRMD3 YBX1 PGAP6 THOC5 MMP9 MATCAP1 IL17RA VSTM1 AFF2 IP6K2 PROK2 PLPPR2 OXER1 TMUB2 TMEM234 PLEKHO2 CBFA2T3 GK DGAT1 UIMC1 RNF169 C9orf72 STEAP4 DNAJB4 ARL4A CEACAM3 CLEC4D FAM151B NABP1 AOC1 CR1 H3-4 RAB27A CYB5R4 PRR21 ADAP1 PTGES HPR PRMT2IP VPS37C CASC3 SUCO NOTCH1 IMPDH1 NARF PHF21A C1RL AKAP19 HCAR2 CEACAM19 WDR13 KCNQ1 LYRM1 BCORL1 CYSTM1 SLC12A6 KBTBD11 VPS9D1 TIAM2 LPGAT1 VEGFA H4C4 ATP6V0D1 LOC391322 TFE3 ELOVL5 ARAP3 SOD2 KY NCR2 MSRB2 ACKR2 C1GALT1C1 PIP4P2 BANP ZNF628 CCDC166 CASP1 ANKRD13D TLE4 HHEX CCDC144A CEACAM5 LILRB3 PPL RRM2B SUMF1 AMMECR1 SDCBP APBB1IP BASP1 GADD45A PRAM1 PPP2R5A FAM53C BEST1 UBE4B KLHDC8B TDP2 OR52K2 TET2 CD58 SLC49A3 APMAP NT5C2 GK3 CNIH4 CHIT1 SLC2A3 IGSF6 RNF166 LOC101060341 CCDC159 TCN1 DNASE1 RGS3 SLC45A4 FKBP1A THBS3 ST6GALNAC2 PTCRA CRISPLD2 MBD6 DUX4 SIGLEC5 AFG2B PCDHGB7 ADM KLK4 PPP1R3D KIF15 SRA1 FLVCR1 ARRDC4 CSAD ATG16L2 NR6A1 ABHD5 CAVIN3 ZNF333 CKM TNFRSF10B MAP3K3 DEFA4 HACD4 CHST15 ENTPD1 ENGASE PSMB10 LIN7A PALM2AKAP2 GAB2 CCSAP RALGAPA2 FRG1 MBOAT7 SPDYC NDE1 TSEN34 TRAPPC14 GRAMD1A RASGRP4 CHRNA10 H2BC18 PIK3CD TRIOBP CLCN4 TP53I11 YPEL4 TOP3A UBE2W TMEM158 POLD4 QPCT TMEM176A PLIN4 RGS14 MTG2 TNFRSF9 TMEM225B MYBPH VWF TDRP OSCAR CASTOR2 MARCO NLRP1 WDR45 RNF186 PHF20L1 GPX3 ASNSD1 GCA SPACDR RAF1 LRWD1 ZDHHC18 MAP2K4 DCAF10 ANP32A EEPD1 TMEM71 PHF12 BAZ2B AKT1S1 ACTA2 RGL4 CYP27A1 RAB19 DNAJC5 CARM1 SLC19A1 PNKD ELANE NRBF2 JAML VPS37B RTF2 ARRB2 CEACAM4 CAPN3 SPNS2 LRFN1 F2RL1 CTSE SOS2 LRRC37A3 REN HAUS4 TMEM272 HRH2 GUK1 SCN1B KRTAP9-1 LPAR2 SLC9A8 MCTP2 RCN3 C7orf25 GPAT3 BATF2 FFAR3 CASS4 IGFBP2 REM2 CPQ NATD1 MMP25 GOLGA8S OAZ2 MBP UBOX5 OSBPL2 BMX CITED4 ALOX5 APAF1 RAP2C PICALM CNN2 GBGT1 LPAR1 S100A12 SRXN1 YPEL5 NOD2 COL9A3 VPS29 SULF2 KCNF1 FOSL2 TET3 HS1BP3 PHKA2 SNX10 SH3TC2 PSTPIP2 VPS28 AGTPBP1 ATP6AP1 HSD11B2 ZNF267 ECE1 MSRB1 NLRC4 MOSPD2 PLCG2 S100A6 KATNIP LRRK2 IQGAP3 TNFAIP6 PCGF3 DNAJB6 KIF24
Column: jciinsight-5-140380-s227.xlsx-Supp_Table_4-Unnamed_30
Caption: Supplemental Tables 1-22

Paper: PMC7455079 (part 2 of 7)
